Paper: PMC11521721
Source: Rummagene, which extracts columns of genes from supplementary tables. Genes are given as human symbols even where the study used another organism, and not in the table's order.

Column: FSN3-12-7977.nxml-TABLE_1-Unnamed_0
Genes (5): BAX GAPDH KEAP1 SOD2 SOD3
